Paper: PMC7362211
Source: Rummagene, which extracts columns of genes from supplementary tables. Genes are given as human symbols even where the study used another organism, and not in the table's order.

Column: TRC2-6-e12027-s001.docx-1-Gene_Closest_RefSeq_Gene
Caption: Supplementary appendix contains methodological and analytical details for the study results discussed in this manuscript. All documents on the population predictive model results, statistical methods, and reproducible R code are available at GitHub Laboratory of Neurogenetics National Institute of Aging NIH, Population Predictive Model InCHIANTI Study repository; https://github.com/neurogenetics/Population-Predictive-Model-InCHIANTI-Study  Click here for additional data file
Genes (70): ABCA7, ACE, AP2A2, APEX1, APOE, ATM, BDNF, BIN1, BTRC, CASP8, CCL4, CCR2, CCRL2, CD2AP, CD33, CH25H, CLU, CNTN5, COMT, CR1, CREBBP, CST3, CYP3A5, DAB1, DDX39B, ECHDC3, EMSY, EXOC3L2, FAS, GAB2, GCKR, GNAI1, GSTZ1, IL18, IL1B, IL6, IL6R, KAT2B, KCNU1, LMNA, LRP1, MAPT, MMP3, MS4A4E, MS4A6A, MTRR, MUTYH, MYO9A, NECTIN2, OGG1, PCK1, PGBD1, PICALM, PRNP, PTPRJ, SELP, SLC2A9, SLCO1B1, SORL1, SSB, TCN2, TDRD10, TFAM, TIAM1, TNF, TOMM40, TSPOAP1, UBR5, USP50, VTN
